Source: Rummagene, which extracts columns of genes from supplementary tables. Genes are given as human symbols even where the study used another organism, and not in the table's order.

Genes (518): ABCE1 ABHD3 ABRACL ACAD8 ACADM ACTL6A ACVR1 ADAM10 ADH5 AGL AHSP AIRIM AK3 AKAP11 AKIRIN2 ALG6 AMIGO2 AMMECR1L ANKRA2 ANKRD27 ANKRD36B ANP32E APPL1 APPL2 ARF4 ARFGAP3 ARFGEF1 ARHGEF3 ARID4A ARL8B ARMC1 ARRDC3 ARRDC4 ASF1A ATAD1 ATF1 ATP10D ATP6V1A AZIN1 BAZ2B BET1 BEX4 BIRC6 BLNK BMI1 BNIP2 BORCS7 BRD1 BRI3BP BTAF1 BTBD1 BZW1 C12orf75 C1D C1orf174 C2CD5 C3orf38 C6orf120 CAB39 CAPN7 CASP8AP2 CBLL1 CBX1 CCDC91 CCNG1 CCNG2 CCR2 CD164 CD1D CD46 CDC42SE2 CDC50A CDK2AP1 CDKN1B CDKN2AIP CENPC CHIC2 CHORDC1 CHSY1 CHUK CIPC CLC CLEC2D CLK1 CMTR2 CNEP1R1 CNIH1 CNOT7 CNOT8 COMMD2 CPOX CRLF3 CRNKL1 CRTAM CRY1 CRYZ CSGALNACT1 CSGALNACT2 CSTA CTR9 CXCR4 DBF4 DCK DCPH1 DDHD2 DDIT4 DEK DENND2D DENND6A DFFB DHX15 DLAT DMTF1 DNAJB14 DOCK10 DPY19L3 DPYSL2 DUSP6 EAF1 EEIG2 EFR3A EIF2S3 ENOPH1 EPB41L3 EPB42 EPS15 ERBIN EXOC1 EXOC8 F2RL1 FAM13B FAM174A FAM217B FAR1 FASTKD3 FCRL1 FGFBP2 FKBP1B FLI1 FLVCR1 FMC1-LUC7L2 FMR1 FOS FPGT FPR2 FSAF1 FUBP3 FYTTD1 GABPB2 GALNT7 GBP3 GCA GCH1 GET1 GIMAP6 GLOD4 GLUD1 GMCL1 GMPR GOLGA5 GOLGA6L4 GOLGA8N GOLPH3 GPBP1 GPR137B GPR160 GPRASP1 GRAMD1C GSAP GSKIP GSPT2 HBD HBM HDHD2 HEATR3 HEATR5A HEATR5B HHEX HIF1A HLTF HMG20A HMGCR HMGN3 HMGN4 HNRNPA3 HNRNPH2 HNRNPK HNRNPU IARS2 IBTK ICE1 IFI27 IMPA1 INTS13 INTS6L IRF2 ISOC1 ITGA4 ITK JCHAIN JKAMP KBTBD7 KCTD18 KDM2B KDM3B KHDC4 KIF2A KIFBP KLF10 KLHL15 KLHL2 KLRC1 KLRF1 KLRG1 KRT1 LACTB LBH LBR LCLAT1 LIN7C LIX1L LOC102724200 LRIF1 LRRK2 LRRN3 LY75 LYPLA1 LYSET LYSMD3 MALT1 MAN1A1 MAP2K1 MED4 MEF2A METAP1 METTL4 MGME1 MICU2 MIS12 MITD1 MOAP1 MOB1A MORC3 MRFAP1L1 MS4A1 MSANTD2 MSL2 MT-ND6 MYL4 MYSM1 NAA16 NAA50 NABP1 NDFIP1 NECAP1 NEK7 NIPSNAP2 NIPSNAP3A NMRK1 NOC3L NOG NPHP3 NPTN NR1D2 NR2C2 NRBF2 NT5C1B-RDH14 NUDT19 OGFRL1 OGT OMA1 OSBPL3 OSTC OSTM1 OTUD6B PABIR2 PAN3 PAXIP1 PDE4B PDP1 PDS5A PELI1 PFDN5 PIK3AP1 PIP4P2 PKN2 PLAGL1 PLEKHA1 PLEKHF2 PLGLB2 PLPP6 PNMA1 POLE3 PPIL4 PPIP5K2 PPM1B PPP1R15B PPP1R21 PPP1R8 PPP2CA PPP4R1 PPTC7 PRKAR1A PRMT3 PRMT6 PRNP PROSER1 PRP4K PRPF39 PSMD12 PTGER2 PTGER4 PTGES3 RAB11FIP2 RAB22A RAB8B RABL2A RACGAP1 RAD21 RANBP2 RANBP6 RAP1B RAP2C RASA1 RASGRP1 RASSF5 RBM38 RBM4 REV3L RGS18 RINT1 RIOK1 RMI1 RNF111 RNF125 RNF138 RNF139 RNF19B RNF38 RNF44 RNFT1 RP2 RPS6KA3 RRM2B RRN3 S100A12 S1PR1 SACM1L SAMTOR SARAF SCAF8 SCP2 SEC23A SEC24B SELENOS SERINC1 SERINC5 SGK1 SGMS1 SGPP1 SH2B3 SH2D1B SHLD2 SHPRH SHTN1 SIRT1 SLAIN1 SLBP SLC25A32 SLC25A40 SLC25A43 SLC25A46 SLC35A1 SLC35A3 SLC35A5 SLC38A2 SLC39A10 SLC71A1 SLK SLTM SMAP1 SMARCA5 SMARCAD1 SMIM15 SMIM5 SMNDC1 SMS SNAP23 SNX10 SNX30 SPAST SPIN1 SPOPL SPPL2A SRARP SRFBP1 SRP9 SRSF10 SS18L1 ST8SIA4 STAM STARD3NL STK26 STK39 STT3B SUCLA2 SUCLG2 SUCO SWAP70 SYPL1 TAB2 TAF1D TAF5 TAF7 TBC1D4 TCEAL8 TCF12 TDG TDP2 THAP1 THAP12 THEMIS THUMPD1 TIA1 TIGAR TIMM23B TLR4 TM2D1 TM2D3 TM6SF1 TMED2 TMED7 TMEM123 TMEM128 TMEM14A TMEM168 TMEM170B TMEM230 TMEM243 TMEM263 TMEM267 TMEM41B TMX1 TNFAIP8 TOB1 TOGARAM1 TOPBP1 TOPORS TPD52 TPK1 TRAK2 TRAPPC6B TRIM22 TRIM58 TRMT13 TSHZ1 TSNAX TSPAN13 TSPAN5 TSPYL4 TTC13 TTC14 TXK TXNDC16 UAP1 UBA3 UBE2D1 UBE2E1 UBE2E2 UBE2G1 UBE2Q2 UBL3 UBLCP1 UBP1 UBQLN2 UBR5 UBR7 UHRF2 UMAD1 UNG UPRT USP38 VMA22 VPS4B VPS54 WDR45B WDR47 WDSUB1 XK XPOT YTHDF3 YWHAE YWHAQ YWHAZ ZBTB1 ZBTB11 ZBTB18 ZBTB2 ZBTB41 ZC3H12D ZCCHC8 ZCCHC9 ZFAND1 ZNF12 ZNF121 ZNF140 ZNF260 ZNF267 ZNF304 ZNF468 ZNF559 ZNF600 ZNF623 ZNF655 ZNF700 ZNF708 ZNF776 ZSWIM9
Column: 41598_2025_9950_MOESM1_ESM.xlsx-Sheet1-Supplementary_Material_Table_1_DEGs_and_WGCNA_intersection_genes

Genes (201): A4GALT ABHD18 ACTL8 ADCY8 ADGRB1 ADRA2C AFG2B AJM1 ALDH3A1 APOL2 ARHGEF37 ARMC6 ASPDH ATAD3C ATP5F1E BCAM BIRC7 BTN3A3 C20orf141 CARMIL3 CATSPERH CCL21 CD7 CDX2 CELF3 CEMP1 CHAF1A CHST8 CLCN1 CLDN5 CLEC14A CLIC3 CLSTN3 CMTM8 CNIH2 COX7A1 COXFA4L2 CPNE7 CRB3 CRTC3 CRYBB2 CYP2W1 CYSTM1 DDN DEGS2 DKKL1 DUOXA2 DUX1 EFNB1 EGFL7 EID2B EIF3C EOMES EPHB4 EPN1 EPOP ESPN ESS2 EVA1B EVL FABP2 FBXO44 FBXO6 FGF17 FKBP6 FOXJ1 FOXO4 FUZ GALNT9 GDF2 GPR162 GPT GRK1 GSG1L GTF2H3 GUCA2A GUK1 H1-10 HACD1 HAMP HAND2 HERPUD2 HMX1 HROB HSPB1 IFI27L2 IGFALS IGFBP2 IL13 IL32 IQCC JSRP1 KCNF1 KIAA1614 KRT15 KRT16 KRT3 LENG1 LGALS2 LHFPL2 LIAS LIMS2 LINGO1 LOC730098 LRRC71 LRTM2 MAPK8IP2 MDK MEFV MLXIPL MYBL2 MYL10 NFKBIL1 NGF NKG7 NOTUM NOXA1 NSMCE3 NT5M NTAQ1 NUDT1 NUPR1 NUTM2B ONECUT3 OSGIN1 P3H3 PCDH1 PDCD1 PERM1 PFAS PFN1 PHETA1 PI16 PICK1 PINX1 PITX3 PLCB3 PLD2 PLEKHA4 PLEKHG5 PLIN4 POLK POLR2J2 PRM2 PROC PRSS22 PSD PTCD3 PTCRA PTMS RBBP8NL RBM3 RCOR2 REXO1 RGS10 RHOV RHPN1 RIN1 ROM1 RPL38 SAC3D1 SACK1G SCUBE1 SEMA6C SHARPIN SHISA4 SLC25A47 SLC48A1 SLC66A2 SMAP2 SNAPC2 SNX15 SNX8 SPN SPRED3 TAMALIN TBX21 TCAP TECR TGFBR3 TIGD5 TMEM151A TMEM268 TMEM59L TMEM69 TNFRSF12A TOX2 TP53 TRARG1 TRIM28 TRIML2 TRRAP TUBGCP3 UCN2 UNC13A USHBP1 WTIP YY1AP1 ZNF587B ZNF646 ZNF652
Column: 41598_2025_9950_MOESM1_ESM.xlsx-Sheet1-Unnamed_1

Genes (44): ADGRD2 ARMC5 CD3E CD81 CELA2B CEP135 CGB3 CYP11B2 EP300 ESYT2 FCRL3 H3-3A IL34 LENG8 LTB4R2 MED29 NAA40 NAF1 NMT2 NOP53 NPIPA5 PCDHA10 PLEKHN1 PRF1 PYHIN1 RBBP4 RBBP5 RNF166 RPL27A RPS11 S100A8 SCT SIDT1 SMAD7 SOD2 SSC4D SSC5D SYTL2 TCF15 VRTN VWCE ZNF205 ZNF514 ZNF763
Column: 41598_2025_9950_MOESM1_ESM.xlsx-Sheet1-Unnamed_2

Genes (6): CEP135 ESYT2 H3-3A LENG8 NAA40 SOD2
Column: 41598_2025_9950_MOESM2_ESM.xlsx-Sheet1-Supplementary_Material_Table_2_Machine_Learning_Results

Genes (14): ADGRD2 CELA2B CYP11B2 ESYT2 FCRL3 LTB4R2 NAA40 NOP53 RBBP4 RNF166 RPL27A RPS11 SIDT1 SOD2
Column: 41598_2025_9950_MOESM2_ESM.xlsx-Sheet1-Unnamed_1

Genes (13): ADGRD2 CELA2B CYP11B2 IL34 LTB4R2 MED29 NOP53 RBBP4 RNF166 RPL27A RPS11 SIDT1 SSC5D
Column: 41598_2025_9950_MOESM2_ESM.xlsx-Sheet1-Unnamed_2

Paper: PMC12260052
